Gene lists read by software from the paper's tables and supplementary files (Rummagene). Names were converted to human gene symbols, whatever the organism studied; row order is not kept.

Genes (7): CACNA1A CALM3 CAMKK2 CYP4F2 KRT18 PTPN21 WAS
Column: v1.xml-Table_1-Gene

Paper: PMC4907373
